Paper: PMC7186653
Source: Rummagene, which extracts columns of genes from supplementary tables. Genes are given as human symbols even where the study used another organism, and not in the table's order.

Column: atm-08-06-284.nxml--Genes
Caption: three centrality algorithms, including degree centrality, betweenness centrality and closeness centrality. As shown in **Table 3**  The topological analysis of TFs in regulating the hub IRGsKLF4MAFMYH11FOXP3NR3C1CBX7EPAS1BRCA1CENPAEZH2LMO2NCAPGBHLHE40IRF4PBX1
Genes (10): IL36R, CCL28, ESM1, TNFSF12, VIP, UCN, GLP2R, FGF2, CD1B, SLC10A2

Column: atm-08-06-284.nxml--TF_name; atm-08-06-284.nxml--TF_name_1; atm-08-06-284.nxml--TF_name_2
Genes (15): KLF4, EPAS1, CENPA, EZH2, FOXP3, IRF4, LMO2, PBX1, NCAPG, MYH11, CBX7, BRCA1, BHLHE40, MAF, NR3C1
